Paper: PMC10054647
Gene lists read by software from the paper's tables and supplementary files (Rummagene). Names were converted to human gene symbols, whatever the organism studied; row order is not kept.

Column: pharmaceutics-15-00979.nxml--CYP_or; pharmaceutics-15-00979.nxml--CYP450
Caption: classifications defined with AUC0–6h MRs and those defined with single-point MRs is given in **Table 4**  Concordance table between the classification defined using AUC0–6h MR and the classification defined using single-point MRCYP1A2T3hCYP2B6CYP2C19CYP2C9T6hCYP2D6CYP3A
Genes (6): CYP2B6, CYP2C19, CYP2C9, CYP1A2, CYP3A4, CYP2D6
